Paper: PMC11406961
Gene lists read by software from the paper's tables and supplementary files (Rummagene). Names were converted to human gene symbols, whatever the organism studied; row order is not kept.

Column: 13020_2024_Article_1000.nxml-Table_3-Targets
Genes (6): AKT1 BCL2 EGFR PIK3CA SERPINE1 TP53
